Source: Rummagene, which extracts columns of genes from supplementary tables. Genes are given as human symbols even where the study used another organism, and not in the table's order.

Genes (15): CALB2, GABRB2, CALB1, GABRA1, CCK, NOS1, GABRA4, VIP, GABRA3, GABRG3, GABRG1, GABRD, GAD1, GABRG2, PVALB
Column: 42003_2022_Article_3268.nxml--Gene
Caption: variance (36.49%, pspatial = 0.001) in radiotracer binding (Supplementary Fig. 4c). The cluster containing GABRB**2**  Weights and significance of covariance between the expression of individual genes of interest and [11C]flumazenil signalGABRB2GABRDGABRG3GABRA1GABRG2GABRA4GAD1VIPCCKPVALBGABRA3GABRG1CALB1NOS1CALB2

Paper: PMC9018713
